Paper: PMC11946589
Gene lists read by software from the paper's tables and supplementary files (Rummagene). Names were converted to human gene symbols, whatever the organism studied; row order is not kept.

Column: viruses-17-00329.nxml-Table_2-Wuhan
Genes (8): GBP2, CCL2, ISG15, IRF7, CCL5, LCN2, CXCL10, IFIT3

Column: viruses-17-00329.nxml-Table_2-Alpha
Genes (7): GBP2, CXCL10, RSAD2, CCL5, ISG15, CCL2, LCN2

Column: viruses-17-00329.nxml-Table_2-Beta
Genes (8): CXCL10, GBP2, CCL5, IRF7, CCL2, LCN2, ISG15, PLAC8

Column: viruses-17-00329.nxml-Table_2-Delta
Genes (8): LCN2, CCL5, ISG15, CCL4, CCL2, PLAC8, CXCL10, CXCL9

Column: viruses-17-00329.nxml-Table_2-Omicron
Genes (8): CCL5, ISG15, GBP2, PLAC8, CCL2, CXCL10, CCL4, LCN2

Column: viruses-17-00329.nxml-Table_3-Wuhan
Genes (9): TBR1, KCNV1, HPCAL4, STX1A, KCNF1, NPTXR, RGS4, KCNG1, DDN

Column: viruses-17-00329.nxml-Table_3-Alpha
Genes (6): GPR34, MDGA1, TMEFF1, NDST4, SLC30A10, SLC2A5

Column: viruses-17-00329.nxml-Table_3-Beta
Genes (8): MYL4, GPR34, GPR17, NEUROD6, ADRA1D, KCNG1, NPTXR, RGS4

Column: viruses-17-00329.nxml-Table_3-Delta
Genes (7): GPR34, HCRT, BTBD17, GPR17, KCNG1, MYOC, NPTXR

Column: viruses-17-00329.nxml-Table_3-Omicron
Genes (8): PADI2, TMEM229A, GPR34, TRIB2, GPR17, CHORDC1, MYOC, ELOVL6
